Gene lists read by software from the paper's tables and supplementary files (Rummagene). Names were converted to human gene symbols, whatever the organism studied; row order is not kept.

Genes (1414): AARS2, AASDHPPT, ABCB7, ABCE1, ABCF1, ABT1, ACO2, ACSL3, ACSL4, ACTB, ACTG1, ACTL6A, ACTR10, ACTR1A, ACTR2, ACTR3, ACTR8, ADAT3, ADIPOR1, ADRM1, ADSL, AFG2B, AGAP6, AGFG1, AHCY, AIRIM, ALDOA, ALG1, ALG11, ALG13, ALG14, ALG2, ANAPC1, ANAPC10, ANAPC2, ANAPC4, ANAPC5, ANKLE2, ANKRD11, AP2A1, AP2M1, AP2S1, AP3M1, AP3S1, AQR, ARCN1, ARFRP1, ARHGAP1, ARHGAP11B, ARHGAP27, ARHGEF7, ARIH1, ARL1, ARL2, ARL8B, ARMC5, ARMC7, ARMH3, ARPC2, ARPC4, ATMIN, ATP1A1, ATP2A2, ATP5F1A, ATP5F1B, ATP5F1C, ATP5F1D, ATP5MF, ATP5MF-PTCD1, ATP5MG, ATP5PB, ATP5PF, ATP6AP1, ATP6AP2, ATP6V0B, ATP6V0C, ATP6V0D1, ATP6V1A, ATP6V1B2, ATP6V1E1, ATPAF2, ATR, AURKB, BACC1, BANF1, BCCIP, BCL2L1, BCS1L, BIRC5, BLOC1S1, BLTP2, BMS1, BOP1, BORCS5, BORCS7, BORCS8, BRF1, BRF2, BRIX1, BTBD3, BUB1, BUB3, BUD13, BUD23, BUD31, BYSL, C10orf88, C18orf21, C19orf53, C1QBP, C2orf76, C3orf38, CALM2, CARS1, CARS2, CCDC137, CCNA2, CCND1, CCNK, CCS, CCT3, CCT4, CCT7, CCT8, CD33, CDC16, CDC20, CDC23, CDC26, CDC27, CDC37, CDC45, CDC5L, CDC6, CDC7, CDC73, CDIPT, CDK1, CDK2AP1, CDK4, CDK6, CDK7, CDK9, CEBPZ, CENATAC, CENPC, CENPE, CENPM, CENPN, CENPO, CENPP, CENPW, CEP192, CEP97, CERS2, CFAP20, CFL1, CHAF1A, CHAF1B, CHCHD4, CHD1, CHD4, CHEK1, CHMP2A, CHMP4B, CHMP6, CHMP7, CHTF8, CIAO1, CIAO2B, CIAO3, CINP, CIRSR, CKAP5, CKLF, CLASRP, CLCC1, CLNS1A, CLP1, CLTC, CMPK1, CMTR1, CNBP, CNOT2, CNOT3, CNOT4, CNOT9, COA6, COA7, COG1, COG3, COIL, COMMD3, COMMD8, COPA, COPB1, COPB2, COPE, COPS5, COPS6, COPS8, COPZ1, COQ3, COQ4, COX10, COX11, COX15, COX20, COX4I1, COX5A, COX6B1, COX6C, COX7B, CPSF1, CPSF2, CPSF3, CPSF4, CRCP, CRKL, CRNKL1, CSE1L, CSNK1A1, CSTF1, CSTF3, CT55, CTCF, CTDNEP1, CTDP1, CTNNBL1, CTPS1, CTU1, CTU2, CYB5B, CYCS, DAP3, DARS2, DAXX, DBR1, DCLRE1B, DCTN2, DCTN4, DCTN5, DCTN6, DDB1, DDOST, DDX10, DDX11, DDX18, DDX20, DDX21, DDX23, DDX28, DDX41, DDX47, DDX49, DDX5, DDX51, DDX52, DDX54, DDX55, DDX56, DDX59, DDX6, DENND4C, DEXI, DHDDS, DHPS, DHX33, DHX36, DHX9, DIMT1, DIS3, DKC1, DLD, DLG1, DLST, DMAP1, DNAJA3, DNAJC11, DNAJC9, DNLZ, DNM2, DNMT1, DOCK7, DOHH, DOLK, DONSON, DPAGT1, DPF2, DPH5, DPY30, DSCC1, DTL, DTYMK, DUT, DYNC1H1, DYNC1I2, DYNLL1, E2F3, EAPP, EARS2, ECD, ECSIT, EEF1G, EEF2, EEFSEC, EFR3A, EFTUD2, EIF1, EIF1AD, EIF1AX, EIF2B1, EIF2B2, EIF2B3, EIF2B4, EIF2B5, EIF2S1, EIF2S2, EIF2S3, EIF3A, EIF3B, EIF3CL, EIF3D, EIF3E, EIF3F, EIF3H, EIF3I, EIF3J, EIF4A1, EIF4A3, EIF4E, EIF4G1, EIF5, EIF5A, EIF5AL1, EIF5B, EIPR1, ELAC2, ELAVL1, ELOB, ELOF1, ELP1, ELP2, ELP3, ELP4, ELP6, EMC1, EMC2, EMC3, EMC4, EMC7, EPN1, EPRS1, ERAL1, ERCC2, ERCC3, ERCC6L, ERH, ESPL1, EXOC5, EXOC7, EXOC8, EXOSC1, EXOSC2, EXOSC3, EXOSC4, EXOSC6, EXOSC8, EXOSC9, FAM50A, FARS2, FARSA, FARSB, FASTKD5, FAU, FBL, FBXO5, FCHO2, FDPS, FDX2, FDXR, FEN1, FNTA, FNTB, FOSL1, FOXRED1, FTSJ3, FZR1, GABPA, GABPB1, GAPDH, GAR1, GART, GATAD2A, GATB, GATC, GEMIN2, GEMIN4, GEMIN5, GEMIN6, GEMIN7, GEMIN8, GET1, GET3, GET4, GFM1, GFM2, GGPS1, GID8, GINS1, GINS2, GINS3, GINS4, GLMN, GLRX5, GMEB1, GMPPB, GMPS, GNAQ, GNB1L, GNL1, GNL2, GNL3, GOLT1B, GPHRA, GPN1, GPN2, GPX4, GRPEL1, GRWD1, GSPT1, GTF2A2, GTF2E1, GTF2E2, GTF2H3, GTF3C1, GTF3C3, GTF3C4, GTF3C5, GTPBP4, GUK1, H2AC14, H2AC15, H2AC18, H2AC20, H2BC11, H2BC3, HARS1, HAUS1, HAUS2, HAUS4, HAUS5, HAUS6, HAUS7, HCCS, HCFC1, HDAC3, HEATR1, HEMK2, HINFP, HIRA, HJURP, HMGCR, HMGCS1, HNRNPH1, HNRNPK, HNRNPL, HNRNPU, HSCB, HSD17B10, HSD17B12, HSPA9, HSPD1, HUS1, HYOU1, HYPK, IARS1, IARS2, IBA57, ICMT, IDH3A, IGBP1, IGF1R, IK, IKBIP, ILF2, ILF3, ILK, IMP3, IMP4, IMPDH2, ING3, INO80, INO80B, INTS11, INTS15, INTS2, INTS3, INTS4, INTS6, INTS7, INTS9, IPO11, IPO7, IPO9, ISCA2, ISCU, ISG20L2, ISY1, ITGAV, JTB, JUN, KALRN, KANSL1, KANSL2, KANSL3, KARS1, KAT8, KCMF1, KCTD10, KDM8, KDSR, KIF11, KIF14, KIF18A, KIF18B, KIF23, KIF2A, KIN, KLF10, KLF16, KPNB1, KRR1, KXD1, LAGE3, LARS1, LARS2, LAS1L, LCE2A, LETM1, LIAS, LIG1, LIMS1, LIN28B, LIN52, LIPT1, LIPT2, LMNA, LONP1, LRR1, LSG1, LSM10, LSM11, LSM14A, LSM2, LSM4, LSM5, LSM6, LSM7, LTO1, LTV1, LUC7L3, LYRM4, MAD2L1, MAD2L1BP, MAD2L2, MAEA, MAK16, MAPK1, MAPKAP1, MAPRE1, MARS2, MAT2A, MAX, MBNL1, MBTPS1, MCAT, MCM2, MCM3, MCM3AP, MCM4, MCM5, MCM6, MCM7, MCMBP, MCRS1, MCTS1, MDM2, MDM4, MDN1, MECR, MED11, MED14, MED20, MED22, MED27, MED29, MED30, MED31, MED4, MED6, MEMO1, MEPCE, METTL1, METTL14, METTL16, METTL17, MFAP1, MFN2, MIA2, MIOS, MIS12, MLST8, MNAT1, MOCS3, MPHOSPH10, MPRIP, MRE11, MRGBP, MRM2, MRPL10, MRPL11, MRPL13, MRPL17, MRPL18, MRPL20, MRPL21, MRPL23, MRPL24, MRPL27, MRPL28, MRPL32, MRPL34, MRPL35, MRPL37, MRPL38, MRPL39, MRPL4, MRPL41, MRPL44, MRPL47, MRPL49, MRPL51, MRPL52, MRPL53, MRPL55, MRPL57, MRPL9, MRPS12, MRPS14, MRPS16, MRPS18A, MRPS18B, MRPS21, MRPS22, MRPS23, MRPS24, MRPS25, MRPS26, MRPS28, MRPS33, MRPS5, MRPS6, MRPS7, MRTO4, MSI2, MSL2, MSTO1, MTBP, MTG1, MTG2, MTIF2, MTMR9, MTOR, MTPAP, MTREX, MTX2, MVD, MVK, MYBBP1A, MYC, MYH9, NAA20, NAA25, NAA50, NACA, NAPA, NAPG, NARS1, NASP, NAT10, NCAPD2, NCAPG, NCAPG2, NCAPH, NCAPH2, NCBP1, NCBP2, NCKAP1, NDOR1, NDUFA13, NDUFA2, NDUFA3, NDUFA9, NDUFAB1, NDUFAF1, NDUFAF3, NDUFAF5, NDUFAF7, NDUFAF8, NDUFB10, NDUFB11, NDUFB5, NDUFB7, NDUFC2, NDUFS1, NDUFS2, NDUFS5, NDUFS7, NDUFS8, NDUFV1, NDUFV2, NEDD1, NEDD8, NELFB, NELFCD, NFS1, NFU1, NFYC, NGDN, NGRN, NHLRC2, NHP2, NIFK, NIP7, NKAP, NLE1, NMD3, NOB1, NOC2L, NOC4L, NOL10, NOL12, NOL6, NOL7, NONO, NOP10, NOP14, NOP16, NOP2, NOP56, NOP58, NOP9, NOPCHAP1, NPLOC4, NPM1, NR2C2AP, NRAS, NRBP1, NRF1, NSA2, NSF, NSL1, NSMCE1, NSMCE2, NUBP1, NUBP2, NUCLEOLIN, NUDC, NUDCD3, NUDT21, NUF2, NUFIP1, NUP155, NUP85, NUP88, NUP93, NUTF2, NVL, OGA, OGDH, OGT, OIP5, ORC3, ORC4, ORC6, OSGEP, OXSM, PAFAH1B1, PAK1IP1, PAK2, PAM16, PARS2, PCBP1, PCF11, PCID2, PCNA, PCYT1A, PDCD11, PDCD2, PDCD7, PDCL3, PDPK1, PDRG1, PDSS1, PDSS2, PES1, PET117, PFDN2, PFDN5, PFDN6, PFN1, PGGT1B, PGK1, PGS1, PHB1, PHB2, PHF5A, PHTF2, PIGW, PINX1, PISD, PKM, PKMYT1, PKN2, PLK1, PLK4, PMF1, PMM2, PMPCB, PMVK, PNN, PNO1, PNPT1, POLA2, POLD1, POLD2, POLD3, POLE, POLE3, POLE4, POLG2, POLR1A, POLR1B, POLR1C, POLR1F, POLR1G, POLR2A, POLR2C, POLR2D, POLR2E, POLR2F, POLR2G, POLR2H, POLR2I, POLR2L, POLR3A, POLR3B, POLR3C, POLR3H, POLR3K, POLRMT, POMP, POP1, POP5, POP7, POT1, PPA1, PPAN, PPIL2, PPIL4, PPM1D, PPM1G, PPME1, PPP1R10, PPP1R12A, PPP1R7, PPP1R8, PPP2CA, PPP2R1A, PPP2R2A, PPP2R3C, PPP2R5C, PPP4C, PPWD1, PREB, PRELID1, PRELID3B, PRIM1, PRKCE, PRMT1, PRMT5, PRORP, PRP4K, PRPF18, PRPF19, PRPF3, PRPF31, PRPF38A, PRPF38B, PRPF4, PRPF40A, PRPF8, PSMA1, PSMA2, PSMA3, PSMA4, PSMA5, PSMA6, PSMA7, PSMB1, PSMB2, PSMB3, PSMB4, PSMB5, PSMB7, PSMC3, PSMC4, PSMC5, PSMC6, PSMD11, PSMD12, PSMD13, PSMD2, PSMD3, PSMD4, PSMD6, PSME3, PSMG1, PSMG3, PSMG4, PTCD3, PTGES3, PTPA, PTPMT1, PUF60, PUS3, PWP2, PXN, PYROXD1, QRICH1, QRSL1, RAB10, RAB1B, RAB5C, RAB6A, RABGGTA, RABGGTB, RABIF, RAC1, RACGAP1, RACK1, RAD1, RAD17, RAD50, RAD51, RAD51C, RAD51D, RAE1, RAF1, RAN, RANBP3, RANGAP1, RAP1B, RAPGEF1, RAPH1, RARS2, RBBP4, RBBP5, RBM14, RBM22, RBM39, RBMX, RBSN, RBX1, RCC1, RCE1, RCL1, RFC2, RFC3, RFC4, RFC5, RGP1, RHEB, RIC1, RICTOR, RINT1, RIOK1, RIOK2, RMP64, RNASEH2A, RNASEH2B, RNASEH2C, RNF20, RNF25, RNGTT, RNPS1, ROMO1, RPA1, RPA2, RPA3, RPAIN, RPAP1, RPAP2, RPF1, RPF2, RPIA, RPL10A, RPL11, RPL13, RPL13A, RPL14, RPL15, RPL18, RPL18A, RPL19, RPL22L1, RPL23, RPL24, RPL27, RPL27A, RPL28, RPL3, RPL30, RPL31, RPL35, RPL35A, RPL36, RPL36A, RPL36AL, RPL4, RPL6, RPL8, RPLP0, RPLP1, RPN1, RPP14, RPP21, RPP25L, RPP30, RPP38, RPS11, RPS12, RPS13, RPS16, RPS18, RPS19, RPS2, RPS20, RPS21, RPS23, RPS24, RPS27L, RPS29, RPS3, RPS4X, RPS5, RPS6, RPS6KA3, RPS7, RPS8, RPS9, RPUSD4, RRM1, RRM2, RRN3, RRP1, RRP12, RRP15, RRP7A, RRP9, RRS1, RSL1D1, RSU1, RTCB, RTEL1, RTF1, RTF2, RTN4IP1, RUMY4, RUVBL2, SACM1L, SAE1, SAFB, SAMM50, SAP18, SARS2, SART3, SASS6, SBDS, SBNO1, SCAP, SCD, SCO2, SDAD1, SDE2, SDHC, SEC13, SEC61A1, SEC63, SENP6, SEPHS1, SERBP1, SETD1A, SF1, SF3A2, SF3A3, SF3B3, SF3B4, SF3B5, SF3B6, SFPQ, SFSWAP, SGO1, SH3GL1, SHOC2, SIN3A, SKIC8, SKP1, SLC11A2, SLC20A1, SLC25A1, SLC25A3, SLC25A37, SLC25A5, SLC30A9, SLC31A1, SLC35B1, SLC39A9, SLC4A7, SLIRP, SLU7, SMC1A, SMC2, SMC3, SMC4, SMC5, SMG5, SMG6, SMG8, SMNDC1, SMU1, SNAP23, SNAPC2, SNAPC3, SNAPC4, SNAPC5, SNF8, SNRNP200, SNRNP25, SNRNP35, SNRNP40, SNRNP70, SNRPB, SNRPB2, SNRPD1, SNRPD2, SNRPD3, SNRPF, SNU13, SNUPN, SNW1, SOD1, SOD2, SON, SPC24, SPC25, SPCS2, SPCS3, SPDL1, SPNS1, SPOUT1, SPRING1, SPRTN, SRBD1, SRCAP, SREK1, SRFBP1, SRP19, SRP54, SRSF1, SRSF11, SRSF2, SRSF3, SRSF6, SRSF7, SS18L2, SSB, SSBP1, SSRP1, SSU72, STK11, STN1, STRAP, STX4, STX5, STXBP3, SUPT16H, SUPT4H1, SUPT5H, SUPT6H, SUPV3L1, SURF6, SYMPK, SYNCRIP, SYS1, TAF1A, TAF1B, TAF1C, TAF1D, TAF3, TAF6, TAF8, TAMM41, TANGO6, TARS1, TBCA, TBCB, TBCD, TBCE, TBL3, TCP1, TEFM, TELO2, TEN1, TERF1, TEX10, TFB1M, TFB2M, TFDP1, TFRC, THAP1, THG1L, THOC3, THOC7, TICRR, TIMM10, TIMM13, TIMM22, TIMM23, TIMM29, TIMMDC1, TINF2, TIPIN, TMEM242, TMEM258, TNPO3, TOE1, TOMM20, TOMM22, TOMM40, TONSL, TOP1, TOP2A, TOP3A, TP53RK, TPI1, TPR, TPRKB, TPT1, TRA2B, TRAPPC1, TRAPPC3, TRAPPC4, TRAPPC5, TRAPPC6B, TRAPPC8, TRIAP1, TRIP13, TRMT10C, TRMT112, TRMT5, TRMT6, TRMT61A, TRNT1, TRUB2, TSC2, TSEN54, TSG101, TSLIG1, TSR1, TSR2, TTC27, TTC4, TTK, TUBA1B, TUBA1C, TUBB, TUBD1, TUBE1, TUBG1, TUBGCP2, TUBGCP4, TUBGCP6, TUFM, TUT1, TXN, TXNL4A, TXNL4B, U2AF1, U2AF2, UBA1, UBA52, UBA6, UBB, UBE2C, UBE2H, UBE2I, UBE2L3, UBE2M, UBE3D, UBIAD1, UBL5, UBTF, UNC50, UPF1, UPF2, UPK3BL1, UQCRC1, UQCRC2, URB1, URB2, URM1, UROD, USP37, USP39, USPL1, UTP11, UTP15, UTP18, UTP20, UTP23, UTP25, UTP4, UTP6, UXT, VARS1, VBP1, VCL, VCP, VEZT, VIRMA, VMA12, VMA22, VMP1, VPS16, VPS18, VPS26A, VPS28, VPS33A, VPS45, VPS52, VPS53, VPS54, VRK1, WARS2, WASHC4, WBP1, WDHD1, WDR1, WDR18, WDR26, WDR3, WDR33, WDR36, WDR43, WDR48, WDR55, WDR7, WDR70, WDR73, WDR74, WDR75, WDR77, WDR81, WDR82, WEE1, WWTR1, XAB2, XPO5, XRCC2, XRCC3, XRCC5, XRN1, XRN2, YAE1, YARS1, YARS2, YEATS4, YJU2, YKT6, YPEL5, YRDC, YTHDF2, ZBTB11, ZBTB17, ZBTB35, ZC3H8, ZCRB1, ZDHHC7, ZEB1, ZFAND5, ZFC3H1, ZFP36L1, ZMAT2, ZNF148, ZNF207, ZNG1A, ZNHIT2, ZPR1, ZRSR2, ZSWIM7, ZWILCH, ZZZ3
Column: mmc4.xlsx-Dropout_at_FDR10-HT1080

Genes (1318): AARS2, ABCE1, ABCF1, ABHD12, ABT1, ACBD7, ACSL4, ACTB, ACTG1, ACTL6A, ACTR10, ACTR2, ACTR3, ACTR6, ACTR8, ADAT2, ADRM1, ADSS2, AFG2B, AGFG1, AHCY, AIFM1, AIRIM, AKR1B15, ALG1, ALG11, ALG13, ALG2, ALYREF, AMD1, ANAPC1, ANAPC10, ANAPC11, ANAPC2, ANAPC5, ANKRD49, ANXA2R, AP1G1, AP2M1, AP2S1, AQR, ARCN1, ARF1, ARFRP1, ARGLU1, ARHGAP45, ARID2, ARIH1, ARL2, ARMC1, ARMC7, ARMH3, ARPC2, ARPC4, ATF4, ATG12, ATG9A, ATP13A1, ATP1A1, ATP1B3, ATP2A2, ATP2B1, ATP5F1A, ATP5F1B, ATP5F1C, ATP5F1D, ATP5MF, ATP5MG, ATP5PB, ATP6AP1, ATP6AP2, ATP6V0C, ATP6V0D1, ATP6V0E1, ATP6V1A, ATP6V1B2, ATP6V1E1, ATP6V1F, ATP6V1G1, ATP6V1H, ATR, ATXN2L, AURKB, BANF1, BAP1, BAZ1B, BCAS2, BCL2, BCS1L, BIRC5, BLTP2, BMS1, BOP1, BORCS8, BPTF, BRAP, BRF1, BRMS1, BRPF1, BTAF1, BUB1, BUB3, BUD23, BUD31, BYSL, C18orf21, C1D, CABIN1, CAD, CAMLG, CAPZB, CARS1, CATSPERQ, CBFB, CBLL1, CCAR1, CCDC59, CCNA2, CCND3, CCNH, CCNK, CCNL1, CCT2, CCT3, CCT4, CCT6A, CCT7, CD4, CD48, CDC123, CDC16, CDC20, CDC23, CDC27, CDC37, CDC42, CDC7, CDC73, CDCA8, CDIN1, CDIPT, CDK1, CDK6, CDK7, CDS2, CDT1, CEBPA, CEBPZ, CENATAC, CENPA, CENPC, CENPE, CENPM, CENPO, CENPP, CEP350, CFAP20, CFAP298, CHAF1A, CHCHD4, CHCHD7, CHD4, CHD7, CHD8, CHEK1, CHERP, CHMP2A, CHMP4B, CHMP6, CHMP7, CHORDC1, CIAO2B, CIAPIN1, CINP, CITED2, CKAP5, CLP1, CLTC, CMPK1, CMTR1, CMTR2, CNEP1R1, CNOT1, CNOT3, COA7, COASY, COG1, COG3, COG4, COG8, COMMD6, COP1, COPA, COPB1, COPB2, COPE, COPS4, COPS5, COPS6, COQ5, COX11, COX16, COX17, COX20, COX5A, CPSF1, CPSF2, CPSF3, CPSF4, CPSF6, CRCP, CRLS1, CRNKL1, CS, CSE1L, CSGALNACT1, CSNK1A1, CSTF1, CSTF3, CTCF, CTDNEP1, CTDP1, CTNNBL1, CTPS1, CTR9, CTU2, CYB5B, CYCS, DAD1, DARS1, DAZAP1, DBR1, DCLRE1B, DCTN4, DCTN5, DDOST, DDX10, DDX17, DDX18, DDX20, DDX27, DDX47, DDX51, DDX52, DDX54, DDX55, DDX56, DDX6, DENND4A, DERL1, DEXI, DGCR8, DHDDS, DHODH, DHPS, DHX15, DHX29, DHX33, DHX37, DHX38, DHX9, DICER1, DIMT1, DIS3, DKC1, DLD, DLST, DMAC1, DMAP1, DNAJC11, DNAJC9, DNLZ, DNM1L, DNM2, DNMT1, DNTTIP2, DOLK, DONSON, DOT1L, DPAGT1, DPH1, DPH3, DPP9, DR1, DTL, DTYMK, DUT, DYNC1H1, DYNC1I2, DYNLRB1, E2F5, EAPP, EBNA1BP2, ECD, ECSIT, EEF1E1, EEF2, EFTUD2, EIF1AD, EIF2B1, EIF2B4, EIF2B5, EIF2S3, EIF3D, EIF3F, EIF3I, EIF3J, EIF3K, EIF3L, EIF4A1, EIF4A3, EIF4E, EIF4G2, EIF5A, EIF5B, EIF6, ELAC2, ELF1, ELL, ELOB, ELOC, ELOF1, ELOVL1, ELOVL5, ELP1, ELP3, ELP5, ELP6, EMC2, EMC3, EMC4, EMC7, EMC8, EP300, EPN1, EPRS1, ERCC1, ERCC2, ERCC3, ERH, ESPL1, ETF1, ETNK1, EXOC2, EXOC5, EXOC6, EXOSC1, EXOSC2, EXOSC3, EXOSC4, EXOSC6, FAAP100, FAAP24, FABP5, FAM32A, FAM86B1, FANCE, FARS2, FARSA, FARSB, FAU, FBL, FBXO5, FBXW11, FBXW7, FDFT1, FECH, FEN1, FGFR1OP2, FH, FIP1L1, FKBPL, FNTB, FPGS, FTSJ3, G2E3, GAB2, GABPA, GAPDH, GART, GATC, GBE1, GCLC, GDI2, GEMIN2, GEMIN4, GEMIN6, GEMIN7, GEMIN8, GET1, GET3, GET4, GFUS, GINS1, GINS2, GINS4, GLMN, GMPPB, GMPS, GNAQ, GNB1L, GNL1, GNL2, GNL3, GNL3L, GOSR2, GPHRA, GPKOW, GPN1, GPN2, GPN3, GPR183, GPS1, GRPEL1, GRWD1, GSPT1, GTF2A2, GTF2B, GTF2E1, GTF2E2, GTF2F1, GTF2H2C, GTF2H3, GTF2H4, GTF2H5, GTF2IRD2B, GTF3A, GTF3C1, GTF3C2, GTF3C4, GTF3C5, GTPBP4, GTSE1, GUK1, H2AC14, H2AC17, H2AC18, H2AC20, H2AC25, H2AC6, H2AZ1, H2BC11, H2BC13, H2BC9, H3C14, H3C15, HADHA, HARS1, HAUS3, HAUS4, HAUS5, HAUS8, HCCS, HDAC3, HEATR1, HEATR3, HGS, HINFP, HIPK1, HIRA, HJURP, HMGB1, HMGCS1, HMGN4, HMOX2, HNRNPH1, HNRNPK, HNRNPL, HNRNPU, HSD17B10, HSPA8, HSPD1, HSPE1, HUS1, HUWE1, HYOU1, HYPK, IARS1, IBA57, IFNAR2, IK, IL18, ILF2, ILF3, IMP3, IMPDH2, INO80, INO80B, INTS1, INTS11, INTS12, INTS15, INTS2, INTS3, INTS4, INTS6, INTS8, INTS9, IPO11, IPO13, IPO9, IPPK, IREB2, IRF2BP1, IRF8, IRS2, ISCA1, ISCU, ISY1, ITSN2, IWS1, JADE2, JMJD1C, KANSL3, KARS1, KAT2A, KAT5, KAT6A, KAT7, KAT8, KDM2A, KDM5B, KDSR, KIF18A, KIF23, KIN, KLHL5, KMT2B, KPNB1, KTI12, LAGE3, LAMTOR2, LAMTOR3, LARS1, LAS1L, LCMT1, LCOR, LIAS, LILRA1, LIPT2, LONP1, LPCAT3, LRR1, LRRC24, LSG1, LSM10, LSM11, LSM12, LSM2, LSM4, LSM5, LSM7, LTO1, LUC7L3, LYRM4, MAD2L1, MAD2L2, MAGOH, MAK16, MAPKAP1, MARCHF5, MARCHF6, MARS2, MAT2A, MAU2, MAX, MBD2, MBTPS1, MCL1, MCM2, MCM3, MCM3AP, MCM4, MCM5, MCM6, MCM7, MDH2, MDM2, MDM4, MDN1, ME2, MED11, MED12, MED14, MED16, MED18, MED19, MED20, MED21, MED23, MED24, MED25, MED27, MED28, MED30, MED31, MED4, MED6, MED7, MED9, MEMO1, MEN1, MEPCE, MFAP1, MIA2, MIMS1, MIOS, MIS12, MNT, MOB4, MOCS3, MON2, MPHOSPH10, MPHOSPH8, MRGPRX3, MRPL15, MRPL17, MRPL4, MRPL43, MRPL55, MRPS10, MRPS14, MRPS16, MRTO4, MSMO1, MSTO1, MT1E, MTBP, MTERF3, MTF1, MTHFD1, MUC1, MVD, MVK, MYB, MYC, MYH9, NAA15, NAA20, NAA50, NAMPT, NAPA, NARS1, NAT10, NCAPD2, NCAPD3, NCAPG2, NCBP1, NCBP2, NDOR1, NDUFA2, NDUFA8, NDUFA9, NDUFAB1, NDUFAF1, NDUFAF6, NDUFB9, NDUFV1, NEDD1, NEDD8, NELFA, NELFB, NELFCD, NFYC, NHLRC2, NHP2, NIFK, NIP7, NIPBL, NKAP, NLE1, NMD3, NMT1, NOB1, NOL10, NOL9, NOMO2, NOP10, NOP2, NOP56, NOP58, NOP9, NOPCHAP1, NPLOC4, NPM1, NRDE2, NRF1, NSA2, NSF, NSMCE1, NSMCE2, NUBP1, NUBP2, NUDCD3, NUF2, NUP133, NUP153, NUP155, NUP50, NUP85, NUP88, NUP93, NUP98, NUS1, NUTF2, NXF1, OGA, OGDH, OIP5, OPA3, ORC1, ORC3, ORC4, ORC6, OSGEP, PA2G4, PABPC1, PABPN1, PAFAH1B1, PAICS, PAK1IP1, PAM16, PCBP1, PCID2, PCYT1A, PCYT2, PDE4DIP, PDPK1, PDS5A, PDSS1, PEDS1, PES1, PFDN2, PFDN6, PFN1, PGAM1, PGD, PGGT1B, PGK1, PGS1, PHAX, PHB1, PHB2, PHF12, PHF5A, PI4KB, PIGW, PIGY, PIK3C3, PIK3R4, PIM1, PITPNB, PKMYT1, PLK1, PMF1, PNKP, PNO1, PNPT1, POLA2, POLD1, POLD2, POLD3, POLE, POLE3, POLR1A, POLR1B, POLR1C, POLR1F, POLR1G, POLR1H, POLR2A, POLR2B, POLR2C, POLR2D, POLR2E, POLR2F, POLR2G, POLR2H, POLR2I, POLR2L, POLR3A, POLR3B, POLR3C, POLR3E, POLR3H, POLR3K, POLRMT, POMP, POP1, POP5, PPA1, PPA2, PPAN, PPAT, PPCS, PPIL1, PPIL2, PPM1D, PPP1CB, PPP1R7, PPP1R8, PPP2CA, PPP2R1A, PPP2R2A, PPWD1, PQBP1, PREB, PRELID3B, PRIM1, PRKAA1, PRKAR1A, PRMT1, PRMT5, PRORP, PRPF19, PRPF31, PRPF38A, PRPF38B, PRPF4, PRPF40A, PRPF8, PRR13, PSMA1, PSMA2, PSMA4, PSMA5, PSMA6, PSMA7, PSMB1, PSMB3, PSMB4, PSMB5, PSMC2, PSMC3, PSMC4, PSMC5, PSMC6, PSMD1, PSMD11, PSMD12, PSMD13, PSMD14, PSMD2, PSMD3, PSMD4, PSMD6, PSMD7, PSMG2, PSMG3, PSMG4, PTAR1, PTBP1, PTPA, PTPMT1, PTPN11, PTTG1, PUF60, PWP1, PWP2, RAB10, RAB1A, RAB5C, RABGEF1, RABGGTA, RABGGTB, RACGAP1, RACK1, RAD1, RAD17, RAD21, RAD51, RAD51C, RAD51D, RAE1, RAMAC, RAN, RANGAP1, RARS1, RB1CC1, RBBP4, RBBP5, RBM12B, RBM14, RBM15, RBM17, RBM22, RBM26, RBM39, RBM48, RBMX, RBMXL1, RBX1, RCC1, RCL1, RECQL5, RER1, RFC2, RFC3, RFC4, RFC5, RFK, RHOA, RHOQ, RICTOR, RIDA, RIOK1, RMI2, RMP64, RNASEH2A, RNF11, RNF145, RNF20, RNF4, RNFT1, RNGTT, RNMT, RNPS1, ROMO1, RPA1, RPA2, RPA3, RPAP1, RPE, RPF2, RPL10A, RPL11, RPL13, RPL13A, RPL14, RPL15, RPL18, RPL18A, RPL23, RPL27, RPL27A, RPL28, RPL3, RPL30, RPL31, RPL35, RPL35A, RPL36, RPL36AL, RPL37A, RPL4, RPL6, RPL8, RPLP0, RPLP2, RPN1, RPP14, RPP21, RPS11, RPS12, RPS13, RPS14, RPS16, RPS19, RPS2, RPS20, RPS21, RPS23, RPS24, RPS27L, RPS29, RPS3, RPS4X, RPS5, RPS6, RPS6KA1, RPS7, RPS8, RPS9, RRM1, RRM2, RRN3, RRP1, RRP12, RRP15, RRP7A, RRP9, RRS1, RSL1D1, RTCB, RUMY4, RUNX1, RUNX2, RUVBL2, RWDD4, S100P, SACM1L, SAE1, SAFB, SAMD4B, SAMM50, SAP18, SARNP, SARS2, SART3, SBDS, SBNO1, SCAP, SCD, SCO2, SDAD1, SDE2, SDHAF2, SDHC, SEC13, SEC14L1, SEC61A1, SEH1L, SELENOI, SERBP1, SETD1A, SETD2, SETDB1, SF1, SF3A3, SF3B3, SF3B4, SF3B5, SF3B6, SFSWAP, SH3GL1, SHOC2, SIK3, SIN3B, SINHCAF, SKA2, SKIC8, SKP1, SKP2, SLC11A2, SLC25A5, SLC35B1, SLC39A4, SLC7A5, SLF1, SLU7, SMARCA5, SMARCC1, SMARCD1, SMC3, SMC4, SMC5, SMC6, SMG5, SMU1, SNAP23, SNAPC3, SNAPC4, SNAPC5, SNF8, SNRNP25, SNRNP27, SNRNP35, SNRPA1, SNRPB, SNRPD1, SNRPD2, SNRPD3, SNRPF, SNU13, SNUPN, SOD1, SON, SP1, SP3, SPC24, SPC25, SPCS2, SPDL1, SPI1, SPIDR, SPOUT1, SPRTN, SPTLC2, SPTSSA, SRBD1, SREBF1, SRF, SRP14, SRP19, SRP54, SRP9, SRPK1, SRSF1, SRSF10, SRSF2, SRSF3, SRSF6, SRSF7, SS18L2, SSRP1, SSU72, STAG2, STAT5B, STEAP3, STK11, STK3, STN1, STRAP, STX18, STX5, SUPT16H, SUPT4H1, SUPT5H, SUPT6H, SUPV3L1, SUZ12, SYMPK, SYNCRIP, SYS1, TAF12, TAF1B, TAF1C, TAF5L, TAF6, TAF6L, TAGLN2, TAMM41, TANGO6, TARDBP, TARS1, TBCA, TBCB, TBCD, TBL1XR1, TBL3, TCEA1, TCF12, TCF3, TCOF1, TCP1, TELO2, TEN1, TERF1, TERT, TEX10, TFAM, TFAP4, TFB1M, TFB2M, TFDP1, TFRC, TGFBRAP1, TGS1, THAP1, THG1L, THOC2, THOC3, TIMM10, TIMM13, TIMM23, TIMM44, TINF2, TIPIN, TM2D1, TM9SF2, TMED10, TMEM164, TMEM208, TMEM230, TNPO3, TOE1, TOMM22, TOMM40, TONSL, TOP1MT, TOP2A, TOP2B, TOP3A, TOPBP1, TOX4, TP53RK, TPI1, TPT1, TPX2, TRA2B, TRAPPC1, TRAPPC3, TRAPPC9, TRIAP1, TRMT112, TRMT5, TRMT6, TRMT61A, TRNT1, TRRAP, TSEN15, TSG101, TSLIG1, TSR1, TSR2, TTC27, TTC4, TUBB, TUBG1, TUBG2, TUBGCP2, TUBGCP4, TUBGCP5, TUT1, TXNDC15, TXNL4A, TXNL4B, TYMS, U2AF1, U2AF2, U2SURP, UBA2, UBA52, UBAP1, UBE2C, UBE2D3, UBE2G2, UBE2I, UBE2L3, UBE2M, UBE2N, UBE2T, UBE2V1, UBE2V2, UBE3D, UBL5, UBTF, UFD1, UFSP2, UMPS, UPF1, UPF2, UQCR11, UQCRC1, UQCRC2, URB1, URI1, URM1, UROD, UROS, USP32, USP39, USP48, USP5, USP7, USPL1, UTP18, UTP20, UTP23, UTP25, UTP4, UXT, VARS1, VCP, VDAC2, VDAC3, VEZT, VHL, VIRMA, VMA22, VMP1, VPS26A, VPS28, VPS41, VPS45, VPS72, WAC, WARS1, WBP11, WDHD1, WDR1, WDR12, WDR18, WDR25, WDR3, WDR33, WDR43, WDR7, WDR74, WDR75, WDR77, WEE1, WNK1, WTAP, XAB2, XRCC2, XRCC5, XRCC6, XRN2, YAE1, YARS1, YARS2, YBX1, YJU2, YKT6, YRDC, YTHDC1, ZBTB35, ZBTB44, ZC3H18, ZMYND8, ZNF217, ZNF407, ZNF410, ZNF559, ZNF574, ZNF593, ZNF596, ZNF622, ZNF658, ZNF7, ZNF706, ZNF823, ZNG1A, ZNHIT2, ZPR1, ZRSR2, ZSWIM8
Column: mmc4.xlsx-Dropout_at_FDR20-MOLM13

Genes (910): AARS1, AARS2, AATF, ABCB7, ABCF1, ABT1, ACIN1, ACLY, ACO2, ACOT7, ACSL4, ACTL6A, ACTR10, ACTR2, ACTR6, AHCYL1, AIRIM, AK2, ALAD, ALDOA, ALG1, ALG14, ALG2, ALYREF, ANAPC10, AP2M1, APC2, AQR, ARFRP1, ARHGAP11A, ARID1A, ARID2, ARL2, ARMC5, ARNT, ARPC4, ASCC3, ATIC, ATP13A1, ATP1A1, ATP2A2, ATP5F1A, ATP5F1D, ATP5MF, ATP5MG, ATP5PF, ATP6V0B, ATP6V0C, ATP6V0D1, ATP6V1G1, ATRIP, AUP1, AURKB, B4GALT5, BANF1, BAP1, BCAS2, BCL2, BCS1L, BIRC5, BRD7, BRF1, BRF2, BRIX1, BRPF1, BTAF1, BUB3, BUD31, BYSL, C10orf88, C1QBP, CAD, CAND1, CAPZB, CARD8, CBFB, CCAR1, CCDC47, CCNA2, CCND3, CCNH, CCNK, CCT3, CCT4, CDC123, CDC16, CDC23, CDC27, CDC37, CDC45, CDC73, CDCA2, CDK6, CDS2, CEBPA, CEBPG, CENPA, CENPC, CENPI, CENPM, CENPO, CENPP, CENPQ, CENPW, CEP350, CERS2, CHCHD1, CHD8, CHMP7, CHORDC1, CHTF8, CIAO2B, CIAO3, CKAP5, CLASRP, CLP1, CMTR1, CNOT1, CNOT3, CNOT4, COA3, COA5, COA6, COASY, COG4, COPA, COPB1, COPS5, COPS6, COPZ1, COQ5, COX11, COX20, COX4I1, COX6C, CPSF2, CPSF3, CPSF4, CRCP, CRNKL1, CSE1L, CSNK1A1, CSNK2A1, CSNK2B, CSTF2T, CSTF3, CTDNEP1, CTDP1, CTPS1, CWC25, CXCL1, CYB5B, DARS1, DAZAP1, DBR1, DCLRE1B, DDOST, DDX1, DDX10, DDX20, DDX21, DDX42, DDX47, DDX49, DDX51, DDX54, DDX56, DDX6, DHDDS, DHPS, DHX15, DHX29, DHX33, DHX37, DHX8, DHX9, DICER1, DKC1, DLD, DMAC1, DMAP1, DNAJC11, DNAJC9, DNLZ, DNM2, DNMT1, DPH3, DR1, DTL, DTYMK, DYNLRB1, EAPP, ECSIT, EEF2, EFTUD2, EIF2AK4, EIF2B5, EIF2S2, EIF2S3, EIF3A, EIF3D, EIF3K, EIF4A1, EIF4A3, EIF4E, EIF4G1, EIF4G2, EIF5A, EIF6, ELAC2, ELOB, ELOF1, ELP3, ELP5, ELP6, EMC3, ENO1, EPRS1, ERCC3, ERCC6L, ESPL1, EXOC2, EXOC3, EXOC5, EXOSC2, EXOSC3, EXOSC4, EXOSC8, EXOSC9, FAAP24, FAM168A, FAM86B1, FANCA, FANCD2, FANCI, FASTKD5, FAU, FBL, FBXO5, FDPS, FDX2, FECH, FKBP3, FNTA, FNTB, FPGS, FTSJ3, GAB2, GADD45B, GAPDH, GART, GCLC, GEMIN2, GEMIN4, GEMIN7, GEMIN8, GFM2, GGPS1, GINS1, GINS2, GMPS, GNA11, GNL1, GPHRA, GPS1, GPX4, GRPEL1, GRWD1, GSPT1, GTF2A2, GTF2B, GTF2E2, GTF2F2, GTF2IRD2B, GTF3C4, GTPBP4, H2AC11, H2AC14, H2AC16, H2AC17, H2AC18, H2AC25, H2AC6, H2AC7, H2BC11, H2BC5, H2BC9, H3C14, HAUS2, HAUS5, HDAC3, HINFP, HJURP, HMGCS1, HNRNPK, HNRNPM, HOXA10, HSBP1, HSPA9, HSPE1, HTATSF1, HYPK, ID2, IGBP1, IK, ILF2, ILF3, IMP3, IMP4, IMPDH2, INCENP, ING3, INO80, INO80B, INTS2, INTS7, INTS8, INTS9, IPPK, IREB2, IRF2BP2, IRF8, ISCA2, ISCU, ISY1, IWS1, KANSL3, KAT6A, KAT7, KAT8, KEAP1, KIF11, KIF23, KIF2A, KMT2D, LARS2, LAS1L, LDB1, LDLR, LETM1, LIG1, LIG3, LIPT1, LIPT2, LONP1, LRPPRC, LRR1, LSG1, LSM10, LSM11, LSM12, LSM4, LSM5, LSM7, LTO1, LUC7L3, MAD2L2, MAEA, MARS2, MASTL, MAU2, MAX, MBNL1, MBTPS1, MCAT, MCM2, MCM3, MCM5, MCM6, MCM7, MCRS1, MDH2, MDM2, MDM4, MDN1, MED13L, MED16, MED20, MED23, MED24, MED27, MEF2D, METTL16, METTL17, MFAP1, MFN2, MIOS, MIPEP, MIS12, MIS18BP1, MLX, MMS19, MOCS3, MPZ, MRPL11, MRPL12, MRPL13, MRPL17, MRPL18, MRPL21, MRPL23, MRPL28, MRPL34, MRPL35, MRPL36, MRPL38, MRPL39, MRPL47, MRPL48, MRPL50, MRPL51, MRPL53, MRPL54, MRPL57, MRPS11, MRPS16, MRPS21, MRPS24, MRPS25, MRPS31, MRPS5, MSMO1, MSTO1, MTA2, MTG1, MTHFD1, MTHFD1L, MTIF2, MTMR6, MTO1, MTOR, MTPAP, MVD, MYB, MYC, MYH9, NAA15, NAA20, NAF1, NAMPT, NANS, NAPA, NARS1, NAT10, NCAPD2, NCAPD3, NCAPG2, NCAPH2, NCBP2, NDOR1, NDUFA13, NDUFA2, NDUFA8, NDUFAF1, NDUFAF3, NDUFAF8, NDUFB10, NDUFB4, NDUFB5, NDUFB7, NDUFB9, NDUFC2, NDUFS1, NDUFS7, NEDD8, NELFA, NELFCD, NEMP2, NFKB2, NHLRC2, NIP7, NLE1, NME6, NMNAT1, NOL12, NOL6, NOLC1, NOP16, NOP58, NOP9, NOPCHAP1, NPLOC4, NRDE2, NSF, NSMCE2, NUDCD3, NUDT21, NUP153, NUP160, NUP88, NUTF2, OIP5, OLA1, ORC1, ORC3, ORC4, OXA1L, OXR1, P4HA1, PABPC1, PAFAH1B1, PAICS, PAK1IP1, PAM16, PCBP1, PCYT1A, PDCD2, PDE12, PDE4DIP, PDHA1, PDSS1, PELP1, PFDN1, PFDN5, PFDN6, PFN1, PGBD3, PGK1, PGS1, PHB2, PIM1, PLK1, PLK4, PLRG1, PMF1-BGLAP, PMPCA, POLD1, POLR1H, POLR2A, POLR2B, POLR2E, POLR2F, POLR2G, POLR2H, POLR2L, POLR3A, POLR3C, POLR3K, POLRMT, POP5, POP7, PPA2, PPAN, PPAT, PPIL1, PPIL2, PPIL4, PPM1D, PPP1R10, PPP1R8, PPP2CA, PPP2R3C, PPP4C, PPWD1, PQBP1, PREB, PRELID1, PRELID3B, PREPL, PRIM1, PRMT1, PRMT5, PRPF19, PRPF3, PRPF31, PRPF38A, PRPF8, PRR13, PRUNE1, PSMA3, PSMA5, PSMA7, PSMB1, PSMB2, PSMB3, PSMB4, PSMC2, PSMC4, PSMC5, PSMD11, PSMD13, PSMD2, PSMD3, PSMD4, PSMG3, PSMG4, PTBP1, PTCD3, PTPA, PTPN11, PUS1, QRSL1, RAB6A, RABGGTA, RACK1, RAD21, RAD51, RAD51AP1, RAD51C, RAD51D, RAMAC, RAN, RANGAP1, RBM12, RBM14, RBM17, RBM28, RBM39, RBM8A, RBMX, RBX1, RCC1, RFC2, RFC3, RFC5, RFTN1, RHEB, RHOA, RINT1, RIOK1, RIOK2, RNASEH2A, RNF20, RNF4, RNGTT, ROMO1, RPA1, RPA3, RPAP1, RPE, RPF2, RPIA, RPL10A, RPL11, RPL13, RPL15, RPL18, RPL19, RPL24, RPL27, RPL27A, RPL3, RPL35, RPL36, RPL37A, RPL5, RPL8, RPLP0, RPP21, RPS11, RPS12, RPS14, RPS16, RPS18, RPS19, RPS2, RPS20, RPS21, RPS23, RPS29, RPS3, RPS4X, RPS6, RPS7, RPS8, RPSA, RPTOR, RRAGA, RRM1, RRM2, RRN3, RRS1, RTCB, RTEL1, RUMY4, RUNX1, SACM1L, SAE1, SAFB, SAMD4B, SAP18, SARS2, SART3, SASS6, SBDS, SCAP, SCO2, SDAD1, SDCBP, SDE2, SDHAF2, SDHC, SEC13, SEC24B, SEC61A1, SEH1L, SENP6, SETD1A, SETD2, SF1, SF3A1, SF3A3, SF3B3, SF3B5, SF3B6, SFSWAP, SHQ1, SIN3A, SKP1, SLC20A1, SLC35A2, SLC35B1, SLC4A7, SLC52A2, SLC5A3, SLC7A5, SMARCB1, SMARCC1, SMARCE1, SMC1A, SMC3, SMC4, SMC5, SMG5, SMG6, SMNDC1, SMU1, SNAPC1, SNAPC3, SNAPC4, SNAPC5, SNRNP200, SNRNP25, SNRNP35, SNRPA1, SNRPB, SNRPD1, SNRPD2, SNRPD3, SNU13, SOD1, SP1, SPC24, SPC25, SPI1, SPIDR, SPOUT1, SPRTN, SPTLC2, SPTSSA, SRCAP, SRFBP1, SRP19, SRP54, SRP68, SRP9, SRPRB, SRRD, SRSF1, SRSF10, SRSF11, SRSF2, SRSF3, SRSF6, SRSF7, SSRP1, STK11, STN1, SUCLA2, SUPT16H, SUPT4H1, SUPT5H, SUPT6H, SUPV3L1, SYS1, SYVN1, TAF1, TAF12, TAF1C, TAF2, TAF6, TAF6L, TAF8, TBCB, TBCE, TBL3, TCF3, TELO2, TEN1, TFAM, TFAP4, TFB1M, TFB2M, TFDP1, THG1L, THOC3, TICRR, TIMELESS, TIMM10, TIMM13, TIMM23, TIMM44, TINF2, TMED10, TNPO3, TOMM20, TOMM22, TOMM40, TOP1, TOP2A, TOP3A, TP53RK, TPI1, TPRKB, TPT1, TRA2B, TRAPPC1, TRAPPC3, TRIAP1, TRIM28, TRMT10C, TRMT112, TRMT6, TRNT1, TRPM7, TRRAP, TRUB2, TSC1, TSR1, TSR2, TTC27, TUBB, TUBG1, TUBGCP2, TUBGCP4, TUFM, TUT1, TXN, TXNL4A, TXNL4B, TXNRD1, TYMS, U2SURP, UBA5, UBAP2L, UBE2D3, UBE2G2, UBE2H, UBE2I, UBE2J2, UBE2L3, UBE2M, UBE3D, UBL5, UFC1, UFD1, UFSP2, UGCG, UMPS, UPF1, UPF2, UQCRC1, UQCRFS1, URI1, URM1, USP3, USP36, USP5, USP7, UTP11, UTP20, UTP6, UXT, VCP, VCPIP1, VEZF1, VIRMA, VMA21, VPS16, VPS25, WDHD1, WDR18, WDR24, WDR33, WDR43, WDR44, WDR74, WDR75, WDR77, WDR82, XAB2, XRCC2, XRN2, YEATS4, YKT6, YRDC, YWHAE, ZBTB11, ZBTB35, ZBTB7A, ZFP14, ZMAT2, ZNF217, ZNF236, ZNF335, ZNF574, ZNHIT2, ZNHIT3, ZPR1, ZWINT
Column: mmc4.xlsx-Dropout_at_FDR20-MV411

Paper: PMC5081405 (part 3 of 6)
